Paper: PMC10928073
Source: Rummagene, which extracts columns of genes from supplementary tables. Genes are given as human symbols even where the study used another organism, and not in the table's order.

Column: 41598_2024_55832_MOESM1_ESM.pdf-1-MTF2_ICISCO1_L-U_LSLC31A1
Genes (5): XIAP STEAP4 STEAP2 STEAP3 STEAP1

Column: 41598_2024_55832_MOESM1_ESM.pdf-2-Unnamed_0
Genes (8): COX17 MT1G ATP7A MT1A CCS ATP7B COX11 ATOX1
